Gene lists read by software from the paper's tables and supplementary files (Rummagene). Names were converted to human gene symbols, whatever the organism studied; row order is not kept.

Genes (13): AFG2A, AP3D1, DDX46, HORMAD2, PRPF40A, PUF60, RBM25, RBM39, SRSF11, TRIP13, U2AF1, U2AF2, UGP2
Column: elife-92195.nxml-Table_1-Protein

Paper: PMC11361706
